Paper: PMC13130220
Gene lists read by software from the paper's tables and supplementary files (Rummagene). Names were converted to human gene symbols, whatever the organism studied; row order is not kept.

Column: v1.xml-Table_1-Gene
Genes (5): ATM BRCA1 BRCA2 RAD51 TP53
